Paper: PMC5124472
Gene lists read by software from the paper's tables and supplementary files (Rummagene). Names were converted to human gene symbols, whatever the organism studied; row order is not kept.

Column: SCI2016-9302537.nxml--Markers
Caption: CD105 but lack CD11b, CD14, CD19, CD79β, CD45, and HLA-DR expression (Figure 1 and **Table 2**)  Expression of MSC markers of ADHLSCs and comparison with BM-MSC and ASCCD73CD90CD105CD11bCD14CD19CD45HLA-DRCD34CD36CD91CD140bCD141CD201
Genes (9): CD14 CD19 CD34 CD36 LRP1 NT5E PTPRC THBD THY1
